Source: Rummagene, which extracts columns of genes from supplementary tables. Genes are given as human symbols even where the study used another organism, and not in the table's order.

Genes (8): CXCL6, CCL20, CCL2, CXCL2, GAPDH, CXCL3, CXCL1, SERPINA3
Column: 1414-431X-bjmbr-58-e14445.nxml-Table_1-Unnamed_0

Paper: PMC12068766
